Paper: PMC8410761 (part 1 of 2)
Gene lists read by software from the paper's tables and supplementary files (Rummagene). Names were converted to human gene symbols, whatever the organism studied; row order is not kept.

Column: 41467_2021_25345_MOESM4_ESM.xlsx-Human_RNA-IC_Th0-Gene_names
Caption: cells. To identify mRNA-binding proteins we first performed mRNA capture experiments on 2 × **1**  Supplementary Data 1
Genes (412): ABCF1, ACADVL, ACO2, ACTG1, ADAR, AGO1, AGO2, AHNAK, AKAP1, AKAP8, AKAP8L, ALDOA, ALYREF, ANKHD1, ANKRD17, ANXA6, API5, APOBEC3C, APOBEC3G, APOC3, AQR, ARHGDIB, ARL6IP5, ATP5F1A, ATXN2, ATXN2L, BAX, BCLAF1, BLMH, BMS1, C3, CAPRIN1, CASC3, CCAR2, CCDC124, CCDC9, CELF1, CELF2, CFL1, CHTOP, CIRBP, CNBP, CNN2, CNOT1, COL17A1, CORO1A, CPSF6, CS, CSDE1, CSTF2, CSTF2T, DAZAP1, DCD, DDX1, DDX17, DDX21, DDX3X, DDX3Y, DDX5, DDX6, DHX15, DHX30, DHX8, DHX9, DSC1, DSG1, DSP, ECM1, EDF1, EEF2, EIF3A, EIF3D, EIF3G, EIF3H, EIF3L, EIF4A1, EIF4A3, EIF4B, EIF4ENIF1, EIF4G1, EIF4G2, EIF4G3, EIF4H, EIF5B, ELAVL1, ENO1, EWSR1, FAM120A, FAM120C, FAM168A, FASTKD2, FASTKD4, FLNA, FMR1, FUBP1, FUBP3, FUS, FXR1, FXR2, FYTTD1, G3BP1, G3BP2, GAPDH, GIGYF2, GRSF1, GSPT1, GZMA, H1-2, H1-5, H4C1, HBB, HDLBP, HELZ, HELZ2, HNRNPA0, HNRNPA2B1, HNRNPA3, HNRNPAB, HNRNPC, HNRNPD, HNRNPDL, HNRNPF, HNRNPH1, HNRNPH2, HNRNPH3, HNRNPK, HNRNPL, HNRNPM, HNRNPR, HNRNPU, HNRNPUL1, HP1BP3, HSD17B10, HSP90AB1, HSPA8, HSPA9, HSPD1, IDH2, IDH3A, ILF2, ILF3, JUP, KHDRBS1, KHSRP, KIF1C, KPLCE, KPRP, KRT2, LARP1, LARP1B, LARP4, LARP4B, LBR, LCP1, LDHA, LGALS1, LONP1, LRPPRC, LRRFIP1, LSM14A, MACF1, MAP4, MATR3, MBNL1, MBNL3, MEX3C, MIF, MOV10, MRPL13, MRPL3, MRPS23, MRPS5, MRPS9, MSI2, MSN, MTDH, MTPAP, MYEF2, MYH9, NCBP3, NFX1, NONO, NPM1, NUCLEOLIN, NUFIP2, OTUD4, PA2G4, PABPC1, PABPC4, PABPN1, PARP12, PATL1, PCBP1, PCBP2, PFN1, PKM, PLEC, PNN, POLDIP3, POLR2A, POLRMT, PPIA, PPIB, PPIG, PPIL4, PRDX1, PRKDC, PRPF8, PRRC2A, PRRC2B, PRRC2C, PSPC1, PTBP1, PTBP3, PTCD3, PUF60, PUM1, PUM2, PURA, PURB, PYM1, QKI, R3HDM1, R3HDM2, RAC2, RACK1, RALY, RAN, RAVER1, RBM10, RBM14, RBM15, RBM15B, RBM22, RBM26, RBM27, RBM3, RBM33, RBM39, RBM4, RBM5, RBM6, RBM7, RBMS1, RBMX, RC3H1, RNF213, RNPS1, RPL10, RPL11, RPL13, RPL14, RPL15, RPL18, RPL18A, RPL19, RPL22, RPL23, RPL23A, RPL24, RPL27, RPL27A, RPL28, RPL29, RPL3, RPL30, RPL31, RPL32, RPL34, RPL35A, RPL36AL, RPL4, RPL6, RPL7, RPL7A, RPL8, RPL9, RPS10, RPS11, RPS12, RPS13, RPS14, RPS15, RPS15A, RPS18, RPS19, RPS2, RPS20, RPS24, RPS27A, RPS28, RPS3, RPS3A, RPS4X, RPS5, RPS6, RPS7, RPS8, RPS9, RPSA, RRBP1, RSL1D1, RTCB, SAFB, SAFB2, SARNP, SECISBP2, SECISBP2L, SERBP1, SERPINA1, SERPINB12, SF1, SF3A3, SF3B1, SF3B2, SF3B4, SFPQ, SHFL, SHMT2, SLC25A5, SLC25A6, SLIRP, SLTM, SMG6, SMG7, SND1, SNRNP70, SNRPD2, SNRPE, SON, SPATA7, SPATS2L, SPEN, SRRT, SRSF1, SRSF10, SRSF2, SRSF3, SRSF4, SRSF5, SRSF6, SRSF7, SRSF9, SSBP1, STAT1, STAU1, STAU2, STRAP, SUGP2, SUMO2, SYNCRIP, TAF15, TAGLN2, TARDBP, TDRD3, TF, THRAP3, TIA1, TIAL1, TNPO1, TNRC6A, TNRC6B, TNRC6C, TOP3B, TRA2B, TRANK1, TRIM25, TRIM56, TRMT10C, TRNAU1AP, TSLIG3A, TUBA1B, TUBB, TUFM, TUT4, TUT7, TXN, U2AF1, U2AF2, UBAP2, UBAP2L, UNK, UPF1, USP10, VIM, XRCC5, XRCC6, XRN1, XRN2, YBX1, YBX3, YLPM1, YTHDC1, YTHDC2, YTHDF1, YTHDF2, YTHDF3, YWHAZ, ZC3H11A, ZC3H14, ZC3H4, ZC3H7A, ZC3H7B, ZC3HAV1, ZCCHC3, ZFP36L2, ZFR, ZNF207, ZNF326, ZNF598, ZNF638, ZNFX1

Column: 41467_2021_25345_MOESM4_ESM.xlsx-Human_RNA-IC_iTreg-Gene_names
Caption: cells. To identify mRNA-binding proteins we first performed mRNA capture experiments on 2 × **1**  Supplementary Data 1
Genes (405): A2M, ABCF1, ACTG1, ADAR, AGO1, AGO2, AHNAK, AKAP1, AKAP8, ALDOA, ALKBH5, ALYREF, ANKHD1, ANKRD17, ANXA1, ANXA11, API5, APOBEC3C, APOBEC3G, APOC3, AQR, ARHGDIB, ATP5F1A, ATXN2, ATXN2L, BAX, BCLAF1, BMS1, C3, CALML5, CAP1, CAPG, CAPRIN1, CARMIL2, CASC3, CCAR2, CCDC124, CCDC9, CELF1, CELF2, CFL1, CHERP, CHTOP, CIRBP, CLIC1, CNBP, CNOT1, CNOT2, CNOT3, COL17A1, CORO1A, CPSF6, CPSF7, CSDE1, CSTA, CSTF2, CSTF2T, DAZAP1, DDX1, DDX17, DDX3X, DDX3Y, DDX5, DDX6, DHX15, DHX30, DHX9, DSC1, DSG1, DSP, EDF1, EEF2, EIF3A, EIF3D, EIF3G, EIF3H, EIF3L, EIF4A1, EIF4A3, EIF4B, EIF4ENIF1, EIF4G1, EIF4G2, EIF4G3, EIF4H, EIF5B, ELAVL1, ENO1, EWSR1, FABP5, FAM120A, FAM120C, FASTKD2, FASTKD4, FLNA, FMR1, FUBP1, FUBP3, FUS, FXR1, FXR2, FYTTD1, G3BP1, G3BP2, GAPDH, GIGYF1, GIGYF2, GRAP2, GRSF1, GSPT1, H1-10, H1-2, H1-5, H4C1, HBB, HCLS1, HDLBP, HELZ, HELZ2, HLA-A, HNRNPA0, HNRNPA2B1, HNRNPA3, HNRNPAB, HNRNPC, HNRNPD, HNRNPDL, HNRNPF, HNRNPH1, HNRNPH2, HNRNPH3, HNRNPK, HNRNPL, HNRNPM, HNRNPR, HNRNPU, HNRNPUL1, HP, HP1BP3, HSP90AB1, HSPA8, HSPA9, IFI16, ILF2, ILF3, JUP, KHDRBS1, KHSRP, KIF1C, KPRP, KRT2, KTN1, LARP1, LARP1B, LARP4, LARP4B, LCP1, LCP2, LDHA, LRPPRC, LRRFIP1, LSM14A, LSM14B, LUC7L2, MACF1, MAP4, MATR3, MBNL1, MDH2, MEX3C, MOV10, MRPL1, MRPL43, MRPS23, MRPS5, MSI2, MTDH, MYEF2, MYH9, NAP1L4, NCBP3, NFX1, NONO, NPM1, NUCLEOLIN, NUFIP2, OTUD4, PA2G4, PABPC1, PABPC4, PABPN1, PARP12, PARP14, PATL1, PCBP1, PCBP2, PDCD4, PFN1, PGK1, PHF3, PLEC, PNN, POLDIP3, PPIA, PPIG, PPIL4, PRDX1, PRKDC, PRPF8, PRRC2A, PRRC2B, PRRC2C, PSPC1, PTBP1, PTBP3, PTCD3, PUF60, PUM1, PUM2, PURA, PURB, QKI, R3HDM1, R3HDM2, RAC2, RACK1, RALY, RAN, RAVER1, RBM10, RBM14, RBM15, RBM15B, RBM22, RBM26, RBM27, RBM3, RBM33, RBM39, RBM4, RBM45, RBM5, RBM6, RBM7, RBMS1, RBMX, RC3H1, RNF213, RNF214, RNPS1, RPL13, RPL14, RPL15, RPL18, RPL18A, RPL19, RPL22, RPL23A, RPL24, RPL27A, RPL28, RPL29, RPL3, RPL30, RPL31, RPL32, RPL34, RPL36AL, RPL4, RPL5, RPL6, RPL7, RPL7A, RPL8, RPL9, RPS10, RPS11, RPS13, RPS14, RPS15, RPS15A, RPS18, RPS19, RPS2, RPS20, RPS24, RPS27A, RPS28, RPS3, RPS3A, RPS4X, RPS5, RPS6, RPS7, RPS8, RPS9, RPSA, RRBP1, RSL1D1, RTCB, SAFB, SAFB2, SARNP, SECISBP2, SECISBP2L, SERBP1, SERPINA1, SF1, SF3A3, SF3B1, SF3B2, SF3B4, SFPQ, SHFL, SLC25A6, SLIRP, SLTM, SMG1, SMG6, SMG7, SND1, SNRNP70, SNRPD2, SNRPE, SON, SPATS2L, SPEN, SQOR, SRRT, SRSF1, SRSF10, SRSF2, SRSF3, SRSF5, SRSF6, SRSF7, SRSF9, SSBP1, STAT1, STAU1, STAU2, STRAP, SUGP2, SYNCRIP, TAF15, TAGLN2, TAP1, TARDBP, TDRD3, TF, THRAP3, TIA1, TIAL1, TLN1, TNPO1, TNRC6A, TNRC6B, TNRC6C, TOP3B, TRA2B, TRANK1, TRIM25, TRIM56, TSLIG3A, TUBA1B, TUBB, TUFM, TUT4, TUT7, TXN, U2AF1, U2AF2, UBAP2, UBAP2L, UNK, UPF1, USP10, VIM, XRCC5, XRCC6, XRN1, XRN2, YBX1, YBX3, YLPM1, YTHDC1, YTHDC2, YTHDF1, YTHDF2, YTHDF3, YWHAZ, ZC3H11A, ZC3H14, ZC3H7A, ZC3H7B, ZC3HAV1, ZCCHC3, ZCCHC8, ZFP36L2, ZFR, ZNF207, ZNF326, ZNF598, ZNF638, ZNFX1

Column: 41467_2021_25345_MOESM4_ESM.xlsx-uniquely_ID-ed_in_OOPS-human_CD4_T_cell_424
Caption: cells. To identify mRNA-binding proteins we first performed mRNA capture experiments on 2 × **1**  Supplementary Data 1
Genes (223): AARS2, ABT1, ACO1, ACOT9, ADSL, AKAP17A, ALDH6A1, AMPD2, ANKLE2, ANKZF1, AP2A1, APOBEC3B, APOBEC3D, APOBEC3F, ARF4, ASCC2, ASNS, ATP5F1C, ATXN10, BAZ2A, BOD1L1, BRD3, BUB3, BUD13, BZW2, CDC5L, CHD4, CHORDC1, CIZ1, CKAP4, CLASP1, CREBBP, CTNNBL1, CTPS1, CUL1, CUL4B, CWC25, DAP, DARS2, DDX31, DDX50, DDX60, DLAT, DNAJC17, DNAJC9, DNMT1, DROSHA, DUSP11, DUSP23, DUT, EEF1B2, EIF3J, ELAC2, ERP29, EZR, FAM50A, FKBP15, FLOT2, FSCN1, FTO, GAPVD1, GAR1, GCC2, GEMIN2, GFM1, GLG1, GNL1, GOLGB1, GPATCH4, GPD2, H1-10, H1-5, HAT1, HBS1L, HERC5, HIC1, HK2, HSPBP1, HSPD1, ICE1, INF2, IRF2BP2, JUNB, KIF4A, KIN, KPNA1, KRR1, LAS1L, LDHB, LENG8, LGALS9, LIG1, LMAN1, LSG1, LSM8, LUZP1, MANF, MAP7D1, MARCKSL1, MAU2, MCTS1, MDC1, METTL13, MFAP1, MPG, MPRIP, MRPL38, MRPL42, MRPL43, MRPL45, MRPL46, MRPS27, MSH6, MTHFD1, MVP, MYOF, NARS1, NCAPH, NCOR2, NELFB, NGDN, NOL10, NOL11, NOL9, NOP2, NSUN5, NUDT16L1, NUDT21, NUP133, NUP85, NVL, OAS2, OASL, PAICS, PAPOLA, PARP4, PDE12, PDIA4, PHF6, PHGDH, PHRF1, PINX1, PITRM1, PLCG1, POC1B, PSIP1, PSMD9, RAD54L2, RANBP3, RBM12B, RBM42, REXO4, RFC3, RNF214, RNGTT, RO60, RPL21, RPL32, RPL34, RPL36AL, RPL37A, RPL4, RPLP2, RPS6, RRM1, RRP15, RRP7A, RRP8, SCAF1, SCYL1, SEC16A, SF3A2, SHMT2, SLBP, SLK, SMAP1, SMARCA2, SMARCC1, SMC2, SMC4, SMN1, SMNDC1, SNRPC, SPCS2, SPTAN1, SQSTM1, SRP9, SRPK2, SRRM1, SSR1, STMN1, SUZ12, SYNE1, SYNE2, TCF20, THUMPD1, TMSB4X, TNPO2, TOE1, TOP2A, TP53BP1, TPR, TRAP1, TRMT112, TRMT2A, TUBA1C, UHRF1, UNC45A, UPF3B, UTP3, VAPB, VCL, VDAC1, WDHD1, WDR26, WDR3, ZC3H12D, ZCRB1, ZGPAT, ZHX2, ZMYM3, ZNF106, ZNF318

Column: 41467_2021_25345_MOESM4_ESM.xlsx-uniquely_ID-ed_in_OOPS-Unnamed_11
Caption: cells. To identify mRNA-binding proteins we first performed mRNA capture experiments on 2 × **1**  Supplementary Data 1
Genes (186): ABRACL, ACOT7, ADAM10, AFDN, AHCYL1, ALMS1, APOA1, APOBR, APOL3, ARRDC1, ATAD3A, BHLHE40, BID, BPNT1, CAD, CAMK4, CARMIL2, CASK, CASP3, CCDC61, CD27, CD2AP, CD5, CD59, CD7, CD99, CDK1, CDK5, CENPB, CENPC, CEP290, CEP72, CEP85L, CEP97, CKAP2L, CLIP1, COPS5, CPPED1, CSNK1D, CYBB, DCTN2, DCTPP1, DENND1C, DENND2D, DNPEP, DOCK9, DPP9, DSN1, EGLN1, EHBP1L1, ELL, ERAP2, ETS1, ETV6, EXOC2, FAM111A, FAM120B, FDXR, FHIP2A, FKBP8, FLAD1, FOXP3, FTL, GALM, GGA3, GIT1, GNA15, GOLPH3, GPRIN3, GTF3C5, H2BC15, H3-7, H3C15, HADH, HAUS3, HAUS4, HDAC3, HFE, HIBCH, HK3, HLA-A, HLA-B, HLA-DRB1, HLA-DRB3, HLA-E, HTATIP2, IQSEC1, IRF4, LGALS8, MAP7D3, MARF1, ME2, MICAL1, MLH1, MOB3A, MRC1, MSL1, MX2, NACC1, NBEAL2, NDE1, NFKB2, NRDC, NSD2, OBI1, PCIF1, PDIA5, PGAM5, PGM2, PHF8, PIBF1, PLEKHA2, PLPBP, POM121, PPP1R16B, PRDX3, RAB11FIP1, RAMAC, RCSD1, RIC8A, RP2, RSBN1, SATB1, SEC24A, SHKBP1, SIGIRR, SLFN11, SLFN5, SNAP23, SNX20, SP100, SP140, SPTY2D1, STAT5A, STRN4, STX7, TACC1, TACC3, TASOR2, TBC1D31, TBK1, TCAF2, TDP1, TENT2, THAP11, THEMIS, TK1, TMX4, TNFRSF1B, TNIP1, TOLLIP, TOP3A, TOR4A, TRAF1, TRAF2, TRAFD1, TRAT1, TRIM22, TYK2, TYMP, TYMS, UBA3, UBA7, UBLCP1, UBR7, USP15, USP16, USP28, USP39, USP48, UTP11, VAC14, VBP1, VLDLR, VPS16, VPS18, VPS39, VRK3, WBP2, WDR11, WDR48, WTAP, XPC, ZMYND11, ZNF292, ZNF451

Column: 41467_2021_25345_MOESM4_ESM.xlsx-RBP_s_unique_in_human_CD4-T_cell_unique_439
Caption: cells. To identify mRNA-binding proteins we first performed mRNA capture experiments on 2 × **1**  Supplementary Data 1
Genes (423): ABRACL, ABT1, ACAD9, ACOT9, ADAM10, AGAP2, AHCYL1, AKNA, ALDH6A1, ALMS1, ANXA7, AP3M1, APOA1, APOBEC3B, APOBEC3D, APOBEC3F, APOBEC3G, APOBR, APOL3, ARF4, ARID2, ARL8B, ARRB2, ARRDC1, ATAD3A, ATP5F1A, ATP5F1B, ATP5F1C, AURKA, AURKB, BHLHE40, BID, BPNT1, BRCA1, BUD13, C9orf78, CAB39, CAMK4, CARMIL2, CASK, CASP3, CCDC6, CCDC61, CCDC88B, CCDC9, CCNL1, CCNT1, CD247, CD27, CD4, CD5, CD59, CD7, CDC40, CDK1, CDK2, CELF2, CENPB, CENPC, CENPF, CEP120, CEP135, CEP152, CEP290, CEP57, CEP72, CEP85L, CHCHD3, CKAP2L, CLIP1, CLK3, CNOT10, CNOT3, CNOT9, CNTRL, CNTROB, COPS5, CPPED1, CSNK1D, CSNK1G1, CTNNBL1, CUL1, CUL2, CUL3, CWF19L2, CYBB, DAP, DARS2, DCP1B, DCP2, DCTN2, DDX31, DDX3Y, DDX60, DENND1C, DENND2D, DNAJC17, DNAJC9, DOCK10, DOCK11, DOCK2, DOCK8, DOCK9, DPP9, DSN1, DUSP23, DYRK1A, EGLN1, EHBP1L1, EMG1, EPB41, ERAP2, ERP29, ETS1, ETV6, EXOC2, FAM111A, FAM120B, FAM50A, FASTKD4, FCHO1, FHIP2A, FKBP15, FLAD1, FLOT2, FNBP4, FOXP3, FRG1, FTL, FTO, GALM, GAR1, GEMIN2, GFM1, GGA3, GIMAP8, GLG1, GMIP, GNA15, GOLPH3, GPATCH1, GPRIN3, GRK6, GRWD1, GTF3C5, H1-10, H1-5, H2BC15, H3-7, H3C15, HADH, HARS1, HAUS3, HAUS4, HAUS8, HBS1L, HDAC3, HERC4, HERC5, HIBCH, HIC1, HK3, HLA-A, HLA-B, HLA-DRB1, HLA-DRB3, HLA-E, HMMR, HPF1, HTATIP2, IGF2R, IMP3, IQSEC1, IRF4, ITSN2, JAK1, JAK3, JUNB, KDM1A, KDM3A, KHNYN, KIF22, KIN, KTN1, LANCL2, LENG8, LGALS8, LGALS9, LIG1, LIME1, LSG1, LSM8, MAP2K3, MARF1, MATR3, MAU2, MCTS1, ME2, METTL13, METTL16, MICAL1, MLH1, MOB3A, MORC3, MPP1, MRC1, MRPL1, MRPL19, MRPL38, MRPS23, MRPS27, MSL1, MTHFD2, MVP, MX2, MYEF2, MYO1G, MYOF, N4BP2, NACA, NACC1, NCKAP1L, NDE1, NELFB, NEMF, NIN, NMT2, NOC4L, NOL11, NPAT, NSD2, NUDCD1, NUDT16L1, NUDT21, NUP153, NUP155, OAS2, OAS3, OASL, OSBPL8, PAG1, PAPOLA, PARN, PARP9, PBRM1, PCID2, PCIF1, PDIA5, PDS5B, PEF1, PELO, PFKL, PGAM5, PIK3CD, PINX1, PLCL2, PLEKHA2, POC1B, POC5, POM121, PPIE, PPME1, PPP1R16B, PPP2R5D, PRDX3, PRDX4, PREX1, PRKACB, PRKCA, PSD4, PSMD3, PUS1, PUS7, PWP2, RAB11B, RAB11FIP1, RAD54L2, RAMAC, RAP1GDS1, RASA2, RASA3, RASAL3, RBM27, RBM47, RBM7, RBPJ, RC3H1, RCOR1, RCSD1, RFC1, RFC3, RFTN1, RIC8A, RIGI, RIOK3, RIOX2, RNMT, RNPC3, RP2, RPL26, RPL36AL, RPL37A, RPN1, RRP7A, RSBN1, RSBN1L, SARNP, SATB1, SCYL1, SENP1, SETD3, SETX, SF3A2, SHFL, SIGIRR, SLBP, SLC25A5, SLC2A1, SLFN11, SLFN5, SNAP23, SNRPB2, SNRPC, SNRPD1, SNX20, SP110, SP140, SPCS2, SPOUT1, SPTBN1, SPTY2D1, SRPK2, SRPRA, SSR1, STAG2, STAT3, STAT4, STAT5A, STAT5B, STIM1, STING1, STMN1, STX7, STXBP2, STXBP3, SUMO1, SUN2, SUPV3L1, SYNE1, SYNE3, TACC1, TBC1D10A, TBC1D31, TBK1, TCAF2, TDP1, TENT2, TERF2, TFIP11, TFRC, THAP11, THEMIS, TIMM44, TMSB4X, TMX4, TNFAIP3, TNFRSF1B, TNIP1, TNRC6A, TOLLIP, TOP3B, TOR4A, TRAF1, TRAF2, TRAFD1, TRAT1, TRIM22, TRMT112, TRNAU1AP, TUT1, TUT7, TYK2, TYMP, UBA3, UBA7, UBASH3A, UBLCP1, UBR7, UFL1, UPF2, USP16, USP28, USP39, USP48, UTP11, UTP3, VAC14, VAPB, VAV1, VBP1, VLDLR, VPS16, VPS18, VPS26B, VPS39, VRK3, WAC, WBP2, WDR26, WDR48, WIPF1, WRNIP1, WTAP, XPC, XPO4, ZC3H12D, ZCRB1, ZFP36L2, ZGPAT, ZHX2, ZMYND11, ZNF292, ZNF451

Column: 41467_2021_25345_MOESM4_ESM.xlsx-RBP_s_unique_in_human_CD4-Unnamed_9
Caption: cells. To identify mRNA-binding proteins we first performed mRNA capture experiments on 2 × **1**  Supplementary Data 1
Genes (402): ABRACL, ABT1, ACAD9, ACOT9, ADAM10, AGAP2, AHCYL1, AKNA, ALDH6A1, ALMS1, ANXA7, AP3M1, APOA1, APOBEC3B, APOBEC3D, APOBEC3F, APOBEC3G, APOBR, APOL3, ARF4, ARID2, ARL8B, ARRB2, ARRDC1, ATAD3A, ATP5F1A, ATP5F1B, ATP5F1C, AURKA, AURKB, BHLHE40, BID, BPNT1, BRCA1, BUD13, C9orf78, CAB39, CAMK4, CARMIL2, CASK, CASP3, CCDC6, CCDC61, CCDC88B, CCDC9, CCNL1, CCNT1, CD247, CD27, CD4, CD5, CD59, CD7, CDC40, CDK1, CDK2, CELF2, CENPB, CENPC, CENPF, CEP120, CEP135, CEP152, CEP290, CEP57, CEP72, CEP85L, CHCHD3, CKAP2L, CLIP1, CLK3, CNOT10, CNOT9, CNTRL, CNTROB, COPS5, CPPED1, CSNK1D, CSNK1G1, CTNNBL1, CUL1, CUL2, CUL3, CWF19L2, CYBB, DAP, DARS2, DCP1B, DCP2, DCTN2, DDX31, DDX3Y, DDX60, DENND1C, DENND2D, DNAJC17, DNAJC9, DOCK10, DOCK11, DOCK2, DOCK8, DOCK9, DPP9, DSN1, DUSP23, DYRK1A, EGLN1, EHBP1L1, EMG1, EPB41, ERAP2, ERP29, ETS1, ETV6, EXOC2, FAM111A, FAM50A, FASTKD4, FCHO1, FHIP2A, FKBP15, FLAD1, FLOT2, FNBP4, FOXP3, FTL, FTO, GALM, GAR1, GEMIN2, GFM1, GGA3, GIMAP8, GLG1, GMIP, GNA15, GOLPH3, GPATCH1, GPRIN3, GRK6, GRWD1, GTF3C5, H1-10, H1-5, H2BC15, HADH, HARS1, HAUS3, HAUS4, HAUS8, HBS1L, HDAC3, HERC4, HERC5, HIBCH, HIC1, HK3, HLA-B, HLA-DRB1, HMMR, HPF1, HTATIP2, IGF2R, IMP3, IQSEC1, IRF4, ITSN2, JAK1, JAK3, JUNB, KDM1A, KDM3A, KHNYN, KIF22, KIN, KTN1, LANCL2, LGALS8, LGALS9, LIG1, LIME1, LSG1, LSM8, MAP2K3, MAU2, MCTS1, ME2, METTL13, METTL16, MICAL1, MLH1, MOB3A, MORC3, MPP1, MRC1, MRPL1, MRPL19, MRPL38, MRPS23, MRPS27, MSL1, MTHFD2, MVP, MX2, MYEF2, MYO1G, MYOF, N4BP2, NACA, NACC1, NCKAP1L, NDE1, NELFB, NEMF, NIN, NMT2, NOC4L, NOL11, NPAT, NSD2, NUDCD1, NUDT16L1, NUDT21, NUP153, NUP155, OAS2, OAS3, OASL, OSBPL8, PAG1, PAPOLA, PARP9, PBRM1, PCID2, PCIF1, PDIA5, PDS5B, PEF1, PELO, PFKL, PGAM5, PIK3CD, PINX1, PLCL2, PLEKHA2, POC1B, POC5, POM121, PPIE, PPME1, PPP1R16B, PPP2R5D, PRDX3, PRDX4, PREX1, PRKACB, PRKCA, PSD4, PSMD3, PUS1, PUS7, RAB11B, RAB11FIP1, RAD54L2, RAMAC, RAP1GDS1, RASA2, RASAL3, RBM47, RBPJ, RC3H1, RCOR1, RCSD1, RFC1, RFC3, RFTN1, RIC8A, RIGI, RIOK3, RIOX2, RNMT, RNPC3, RP2, RPL36AL, RPL37A, RPN1, RRP7A, RSBN1, RSBN1L, SATB1, SCYL1, SENP1, SETD3, SETX, SF3A2, SHFL, SIGIRR, SLBP, SLC25A5, SLC2A1, SLFN11, SLFN5, SNAP23, SNRPB2, SNRPC, SNRPD1, SNRPG, SNX20, SP140, SPCS2, SPOUT1, SPTBN1, SPTY2D1, SRGAP2B, SRPK2, SRPRA, SSR1, STAG2, STAT3, STAT4, STAT5A, STAT5B, STIM1, STING1, STMN1, STX7, STXBP2, STXBP3, SUMO1, SUN2, SUPV3L1, SYNE1, SYNE3, TACC1, TBC1D31, TBK1, TCAF2, TDP1, TENT2, TERF2, TFIP11, TFRC, THAP11, TIMM44, TMSB4X, TMX4, TNFAIP3, TNFRSF1B, TNIP1, TNRC6A, TOLLIP, TOP3B, TOR4A, TRAF1, TRAF2, TRAFD1, TRAT1, TRIM22, TRMT112, TRNAU1AP, TUT7, TYK2, TYMP, UBA3, UBA7, UBASH3A, UBLCP1, UFL1, UPF2, USP16, USP28, USP39, USP48, UTP11, UTP3, VAC14, VAPB, VAV1, VBP1, VLDLR, VPS16, VPS18, VPS26B, VPS39, VRK3, WAC, WBP2, WDR26, WDR48, WIPF1, WRNIP1, WTAP, XPC, XPO4, ZC3H12D, ZCRB1, ZFP36L2, ZGPAT, ZHX2, ZMYND11, ZNF292, ZNF451

Column: 41467_2021_25345_MOESM4_ESM.xlsx-RBP_s_unique_in_human_CD4-T_cell_unique_-_new_RBPs_294
Caption: cells. To identify mRNA-binding proteins we first performed mRNA capture experiments on 2 × **1**  Supplementary Data 1
Genes (279): ABRACL, ACAD9, ACOT9, ADAM10, AGAP2, AHCYL1, AKNA, ALDH6A1, ALMS1, AP3M1, APOA1, APOBR, APOL3, ARID2, ARRB2, ARRDC1, ATAD3A, ATP5F1C, AURKA, AURKB, BHLHE40, BID, BPNT1, C9orf78, CAB39, CAMK4, CARMIL2, CASK, CASP3, CCDC6, CCDC61, CCDC88B, CCNL1, CCNT1, CD247, CD27, CD4, CD5, CD59, CD7, CDK1, CDK2, CENPB, CENPC, CEP120, CEP135, CEP152, CEP290, CEP57, CEP72, CEP85L, CHCHD3, CKAP2L, CLIP1, CNOT10, CNOT3, CNOT9, CNTRL, CNTROB, COPS5, CPPED1, CSNK1D, CSNK1G1, CUL2, CUL3, CYBB, DCTN2, DENND1C, DENND2D, DOCK10, DOCK11, DOCK2, DOCK8, DOCK9, DPP9, DSN1, DYRK1A, EGLN1, EHBP1L1, EPB41, ERAP2, ERP29, ETS1, ETV6, EXOC2, FAM111A, FAM120B, FHIP2A, FKBP15, FLAD1, FLOT2, FNBP4, FOXP3, FRG1, FTL, GALM, GGA3, GLG1, GMIP, GNA15, GOLPH3, GPRIN3, GRK6, GTF3C5, H2BC15, H3-7, H3C15, HADH, HAUS3, HAUS4, HAUS8, HDAC3, HERC4, HIBCH, HK3, HLA-A, HLA-B, HLA-DRB1, HLA-DRB3, HLA-E, HMMR, HPF1, HTATIP2, IGF2R, IMP3, IQSEC1, IRF4, ITSN2, JAK1, JAK3, JUNB, KDM1A, KDM3A, KIF22, LANCL2, LENG8, LGALS8, LGALS9, LIME1, MAP2K3, MARF1, MATR3, MAU2, ME2, MICAL1, MLH1, MOB3A, MORC3, MPP1, MRC1, MSL1, MTHFD2, MX2, MYO1G, N4BP2, NACA, NACC1, NCKAP1L, NDE1, NIN, NMT2, NPAT, NSD2, NUDCD1, OSBPL8, PAG1, PARN, PARP9, PCID2, PCIF1, PDIA5, PFKL, PGAM5, PIK3CD, PLCL2, PLEKHA2, POC5, POM121, PPP1R16B, PPP2R5D, PRDX3, PRDX4, PREX1, PRKACB, PRKCA, PSD4, PWP2, RAB11FIP1, RAP1GDS1, RASA2, RASA3, RASAL3, RBM27, RBM7, RBPJ, RCOR1, RCSD1, RFTN1, RIC8A, RP2, RPL26, RSBN1, RSBN1L, SARNP, SATB1, SENP1, SIGIRR, SLC2A1, SLFN11, SLFN5, SNAP23, SNX20, SP110, SP140, SPTY2D1, STAT4, STAT5A, STAT5B, STIM1, STING1, STMN1, STX7, STXBP2, STXBP3, SUN2, SYNE3, TACC1, TBC1D10A, TBC1D31, TBK1, TCAF2, TDP1, TERF2, THAP11, THEMIS, TIMM44, TMX4, TNFAIP3, TNFRSF1B, TNIP1, TOLLIP, TOR4A, TRAF1, TRAF2, TRAFD1, TRAT1, TRIM22, TUT1, TYK2, TYMP, UBA3, UBA7, UBASH3A, UBLCP1, UBR7, USP16, USP28, USP39, USP48, VAC14, VAV1, VBP1, VLDLR, VPS16, VPS18, VPS26B, VPS39, VRK3, WAC, WBP2, WDR48, WIPF1, WRNIP1, WTAP, XPC, ZHX2, ZMYND11, ZNF292, ZNF451
